Gene lists read by software from the paper's tables and supplementary files (Rummagene). Names were converted to human gene symbols, whatever the organism studied; row order is not kept.

Genes (15): DSC1, TTN, SCN5A, DAB2IP, IRF1, DMD, MKKS, MYOCD, PKD1, DROSHA, DAG1, NOTCH2, TCF25, CTBP2, MYO1C
Column: 12881_2017_Article_503.nxml--Gene_name; 12881_2017_503_MOESM1_ESM.docx-2-Gene
Caption: variant with a high or moderate variant impact, that differ between healthy and affected PKP**2**  Fam1 and Fam2 genes and corresponding variants that overlap with the ACM genes or the PKP2-related genesTTNDAG1TCF25DAB2IPCTBP2IRF1MYO1CDMDMKKSNOTCH2PKD1SCN5AMYOCDDSC1DROSHA

Genes (279): VPS13A, INPP4B, PDZD2, BAZ2B, STYXL2, SCAP, TXNRD1, MYH10, C3orf38, GBP2, MYOM2, TMF1, KIRREL1, PDCD6IP, MARCHF7, COG4, TBC1D22A, NANS, ELN, DNAJC4, TTC9C, SLC30A5, HINT1, LIMCH1, ENDOG, SCOC, ITGA7, MTNAP1, PCCA, DYSF, FSD2, AGL, PODXL, SLK, ADCY3, PRKRIP1, ATXN2, PLD3, GLE1, DROSHA, NREP, AP1G1, AGBL5, ANKRD12, NIBAN1, TBC1D4, BRMS1, YIPF2, TLN2, CPT1A, FAM107A, STARD10, FAT1, SH3BGR, ZC3H18, MAN2B1, PHLDB1, SLC41A3, SIRT5, MACROH2A2, TP53I3, MYOCD, ITGB5, LDLR, ELF1, COG6, FAM180A, PTTG1IP, COL12A1, XPO4, COL6A1, ST3GAL6, AHNAK, PACS2, ANKLE2, FAM174A, PARP4, XIRP2, DHRSX, OBSCN, PLBD1, HIF3A, EPB41L1, UQCRC2, TATDN1, GMPR2, SVIL, CC2D1B, BICD2, GTPBP8, AGT, ALDH18A1, FLYWCH1, LAMTOR4, TFDP2, SLC39A14, MIA2, C10orf71, AREL1, TMEM106B, PITRM1, FAM171A1, ALDH1L1, CHGB, ITSN2, NEB, RHOBTB3, CLK1, PKD1, MGMT, CRTAP, COL18A1, MAST4, IGFBP2, SDHAF4, DOCK6, AGAP1, UQCR10, GSPT1, CEP63, EPS8, CTSS, MTA1, DIPK2B, FASTKD5, B4GALT5, DSC1, PXK, IDH3B, DCAF12, PHYH, RPP38, JMJD1C, FHIP2B, THOC5, ACTR1B, MOGS, MKKS, FECH, IRF1, SPATA24, PLEC, UTP14C, DCAF6, SMG6, UNC13D, CAV2, SVBP, MGME1, ZFYVE27, INMT, CHD3, GNAI2, EIF4G1, SYNE2, RACK1, TCF25, LETM1, CHCHD6, DNAJC13, PCCB, TMEM141, CD300LG, CINP, SIPA1L2, CTBP2, NOTCH2, ANO10, HEATR5A, NTN4, GSE1, RAP1GAP2, ABITRAM, ICAM3, ARFGEF2, NOB1, MAP4K3, GDI2, MLH1, KRI1, SH3BP5, KIDINS220, MAN1B1, RNF145, CEP70, ELP1, PPIC, MYO1C, DAG1, MBD4, ANKMY2, ASB8, TYK2, ZNF544, TACC2, MRTFA, TTN, LMO7, ARHGAP29, NRAP, SGSM3, CDH5, CFH, FYCO1, TASOR2, SCN5A, TOP2B, PRKN, WLS, PTPRB, RHOT2, CD55, RBM6, ADD1, CALHM2, ABAT, HEG1, APOL2, MYH9, SLTM, MFGE8, TTYH2, PGAM5, CDK5RAP2, ESYT2, CYB5D1, DST, FRMD3, WDR26, SLF2, ARMC8, RILP, KIF21A, DAB2IP, CD68, SERPINF1, QRSL1, MYOF, ZPR1, INSR, TTLL1, HIPK2, NTM, PDE4DIP, CPPED1, VEZT, CES1, SLC12A7, UNC45A, CAPN2, DMD, PDIA6, EHHADH, GALM, AKAP6, LIAS, NME4, ECM1, MRPL37, TMEM123, NRP1, ELAC2, EBF2, CLN5, PFKL, PTPRA, PGAP6, TRIM45, NAT10, MMS19, NDUFV2, CST3, COG3, PDZRN3, LTBP2, PLEKHO2, LMBR1, NADSYN1, PPP2R3B
Column: 12881_2017_503_MOESM1_ESM.docx-0-Ensembl_Gene_ID

Genes (278): SERPINF1, ST3GAL6, TMEM123, XPO4, SVIL, LAMTOR4, HIPK2, PTTG1IP, NOTCH2, AGBL5, CPT1A, FAM180A, ITGB5, TASOR2, RHOT2, MFGE8, WLS, SLC12A7, RHOBTB3, ANKRD12, TMEM106B, SPATA24, MOGS, UQCRC2, CD68, MAN2B1, VPS13A, DCAF12, EBF2, LIMCH1, SLC39A14, HINT1, PARP4, GSPT1, IRF1, CTSS, FLYWCH1, ASB8, PRKRIP1, PGAM5, NTN4, NRAP, EPB41L1, MAP4K3, CES1, THOC5, MIA2, NIBAN1, NTM, SCN5A, ZFYVE27, EPS8, PRKN, ABITRAM, SDHAF4, SGSM3, MYOM2, QRSL1, TMF1, DOCK6, NANS, LTBP2, DNAJC13, SLC30A5, NAT10, ARMC8, MYOF, CST3, WDR26, PDZRN3, CHD3, IGFBP2, NADSYN1, UNC13D, ITGA7, GMPR2, PCCB, LMO7, APOL2, CDH5, TATDN1, COL12A1, UQCR10, CD55, FHIP2B, ECM1, SIRT5, RNF145, CLK1, PTPRB, XIRP2, KIDINS220, INSR, LIAS, CALHM2, EIF4G1, GLE1, FAM107A, ALDH18A1, PLEKHO2, RPP38, COG4, MAN1B1, GNAI2, TLN2, ANKLE2, TTYH2, KRI1, PGAP6, PPP2R3B, ANKMY2, LMBR1, PPIC, ELP1, ESYT2, ICAM3, MRPL37, ANO10, KIF21A, PLEC, PDCD6IP, TACC2, TP53I3, UNC45A, NREP, BRMS1, DMD, MGMT, ATXN2, YIPF2, PHLDB1, MAST4, MYH9, MTNAP1, AHNAK, RILP, BAZ2B, SLF2, ALDH1L1, CTBP2, ITSN2, CPPED1, EHHADH, MYOCD, CDK5RAP2, GSE1, LETM1, LDLR, SH3BGR, PODXL, DSC1, NRP1, TCF25, ENDOG, ADD1, CD300LG, SH3BP5, CRTAP, DYSF, VEZT, SYNE2, TTN, PLBD1, IDH3B, NOB1, TFDP2, COG3, MLH1, RACK1, BICD2, DAG1, FRMD3, INPP4B, PCCA, MARCHF7, TBC1D4, ACTR1B, FAM171A1, MMS19, FYCO1, PXK, INMT, UTP14C, MKKS, SIPA1L2, CAPN2, AP1G1, ARHGAP29, FSD2, SMG6, GDI2, MACROH2A2, AGAP1, CLN5, GBP2, NEB, SLK, COL6A1, SVBP, CAV2, ZC3H18, ELF1, GTPBP8, ELAC2, DST, DCAF6, OBSCN, MYO1C, CINP, B4GALT5, PDZD2, FECH, AKAP6, FAM174A, PTPRA, TMEM141, TXNRD1, ADCY3, ZPR1, STARD10, SLTM, COG6, RAP1GAP2, RBM6, AGL, MRTFA, GALM, ZNF544, CC2D1B, FAT1, MGME1, HEATR5A, CYB5D1, HEG1, FASTKD5, TTLL1, SCAP, MYH10, SLC41A3, TYK2, KIRREL1, TRIM45, AGT, PLD3, SCOC, C3orf38, DNAJC4, ARFGEF2, TTC9C, PACS2, DAB2IP, NDUFV2, DROSHA, CHGB, JMJD1C, TBC1D22A, NME4, C10orf71, DHRSX, PFKL, DIPK2B, PHYH, CEP70, TOP2B, ABAT, AREL1, MBD4, MTA1, PDE4DIP, PITRM1, HIF3A, PDIA6, PKD1, CHCHD6, CEP63, ELN, COL18A1, CFH
Column: 12881_2017_503_MOESM1_ESM.docx-0-HGNC_gene_name

Genes (310): TCF25, JAK2, RARG, S100A10, RBM5, SH3BP4, SCN2B, PBRM1, STK11, USF2, NF2, TSPAN17, NCK2, PML, TP53I11, TSC2, BTG3, S100A11, DAB2IP, CD164, TES, AZGP1, CUL3, CDKN1B, SOX7, AHCYL1, IGFBP5, JUP, NHERF1, PLCE1, DROSHA, CTNNB1, BORCS8, WARS1, CACNB2, TNNI3, YWHAQ, ATP1A3, MIA3, OGT, TP53INP1, ALPK3, GSDME, BTG1, KANK2, SMARCB1, SCN5A, RAPGEF2, YWHAZ, PTEN, CDH13, MYO1C, PKD2, EGR1, CTNND1, EEF1E1, DSP, CDKN2D, LYN, FABP3, PDGFB, CDKN1A, KAT2B, BAP1, HGS, CUL2, ITGB1BP1, SMAD7, EMP3, CAMK2D, TMEM115, IGFBP7, RNF207, FLOT1, TSC1, DMD, RNF20, ILK, ARAP3, ACVRL1, NOTCH2, MYL2, BMI1, DNAJA3, TMEM150A, RAP2C, CUL4A, FLOT2, ARHGAP35, RAB13, ATP1A1, GJA1, DLG1, IRF6, ATP1A2, ROCK1, PKD1, ACOX2, SMYD2, CNOT7, BST2, COL18A1, CNKSR3, ENG, IFITM1, DPYSL3, TAFAZZIN, NPM1, ACADSB, MEF2C, ACADM, ABI1, RBM38, PRKCH, ACOX1, CDC73, DLC1, TCAF1, TBX5, TRMT10C, HMGA1, HDAC9, TPM1, PTPN11, FOS, ACADVL, NME1, FOXO4, TAF6, RBP4, SGK1, STAT1, CLIC4, ADAMTS1, ROCK2, GPNMB, TAB2, H2AC6, TSPAN14, EFNB2, NF1, NACC2, PROX1, USF1, ANK3, PKP4, TEK, CAV1, SFRP4, SEC16A, ECE1, NDEL1, NKX2-5, SCN1B, KCNH2, RAMP2, ATP1B1, THY1, TESC, GTPBP4, RNF139, DLL4, CUL5, GRN, HAND2, DVL2, FGF12, SIRT2, ADGRG1, PODN, OSR1, YWHAE, TGFB3, SMARCA2, POPDC1, KLF10, FTH1, TTC7B, DIS3L2, CACNA2D1, DSC2, LDLRAD4, EZR, RGCC, SULF1, TGFB1I1, YWHAB, CHERP, CTCF, CITED2, ALDH1A2, FRZB, IRF1, PRKACA, CTBP2, TMEM127, EFR3A, RBBP4, MEF2A, MAP2K1, FBN1, ACTN2, SCN4B, IFIT3, RPS6KA2, CACNA1C, CSNK2B, ACAD10, PDCD5, DAG1, IVD, CDKN2C, NR1H3, F2R, ETS1, ADAM15, TGFB1, ING4, DRC4, PKP2, PRKRA, BTG2, ACOX3, FLCN, CTBP1, MYOCD, CYP1B1, ANK2, YWHAH, MTUS2, MKKS, NUP62, RHOB, GCDH, STRN, TNFRSF19, KANK1, RNF41, SFRP1, KCNA5, TNS2, MARK3, STK24, PPP2R5C, PTPRK, CUL1, PLAAT4, MXD4, LPAR6, MATR3, AR, TGFBR2, SKI, WNT9A, NDN, ITGA1, GTF2B, COL3A1, RAF1, NTAQ1, DSG2, DSC1, MXI1, MYZAP, CNOT8, HYCC1, NR1D2, SRF, KLF4, MICAL2, TOB1, FBXW7, IGFBP3, BCOR, COPS8, SPEG, KLF11, RDX, PLPP1, KCNQ1, THAP12, BMP10, ARHGAP5, MTHFD1, ACADS, BMP4, ERBB2, PHB1, GPD1L, SLC8A1, ACAD8, ETFA, ACAD9, CRIP1, EPAS1, RBM20, VCL, TNFRSF1A, WDR6, APLNR, AKAP13, CIB1, HRAS, WNK2, RYR2, CTNNA3, SRI, TMEM43, CLASP2, TOB2
Column: 12881_2017_503_MOESM1_ESM.docx-1-Ensg

Paper: PMC5723071
